Gene lists read by software from the paper's tables and supplementary files (Rummagene). Names were converted to human gene symbols, whatever the organism studied; row order is not kept.

Genes (22): PRKDC, EHMT2, ALDH2, HRH1, ADRB2, TACR2, TEK, NCOA3, TUBB1, DRD2, NTRK1, UBE2N, HDAC6, EDNRB, KLF5, CASR, MTTP, RARG, SLC22A8, IMPDH1, ADRA2A, PIK3CA
Column: 41598_2021_Article_91629.nxml--Target_1_name
Caption: silico mode-of-action prediction11 suggests that on the protein level, fenbendazole targets the Angiopoietin-1 receptor (TIE-**2**)  Most enriched protein targets in the top resultsRAF1BDKRB1F3ADRB2ADRB1HRH2ADRB3DRD1DRD3CHRM4CHRM5DRD2HRH1

Genes (26): IMPDH1, DRD3, DRD1, NPY2R, KDR, HDAC10, PIK3CA, CCR4, STS, ADRA2B, MTOR, EDNRA, CASR, RAF1, P2RY2, SLC22A6, NR3C1, AURKB, CYP2C18, GHSR, HTR4, RARB, ADRB1, F3, APOB, ESR2
Column: 41598_2021_Article_91629.nxml--Target_2_name

Genes (25): ADRB2, CMA1, RXRA, NCOA1, ADRA1B, RAF1, DRD2, MYLK, DHODH, STK33, KDR, P2RY12, PIK3CB, UTS2R, GRM4, P2RY2, HRH1, HDAC1, ESR1, F3, NISCH, ATP12A, DRD1, STS, ADRB3
Column: 41598_2021_Article_91629.nxml--Target_3_name

Genes (27): RORC, ADRB1, P2RY1, ITK, ABCB1, HCRTR1, ADRA1A, TOP2A, CHRM5, KDR, BACE1, BDKRB1, CHRM3, ADRA2C, PDGFRA, EDNRA, F9, HDAC8, ATF1, PIK3CD, PGF, GAPDH, RARA, SHBG, ELANE, F3, PDE11A
Column: 41598_2021_Article_91629.nxml--Target_4_name

Genes (26): HCRTR2, TRPV1, SOAT2, HTR6, HDAC2, FKBP1A, P2RX1, AURKA, F9, OPRD1, BDKRB1, STAT3, XDH, PIK3CG, RXRG, KCNH2, EHMT1, PGF, CTSD, DRD3, ALK, GRB7, C3AR1, BCHE, ADRB3, TOP1
Column: 41598_2021_Article_91629.nxml--Target_5_name

Genes (25): HDAC9, ABCC1, AHCY, CHEK2, OPRM1, NFKB1, SLC5A1, ITK, RAF1, CHRM4, NPC1L1, RXRB, IGF1R, CYP19A1, P2RY1, FGF2, CAPN2, CYP3A4, EDNRB, CYP1A1, UBE2N, PIK3C2B, DRD1, TACR3, HTR4
Column: 41598_2021_Article_91629.nxml--Target_6_name

Genes (23): CCKBR, MTOR, CYP2D6, PIK3C3, ABL1, RAF1, P2RY4, FGF1, ADCY1, ACHE, MCL1, KISS1R, HRH2, ADRA1A, MBTPS1, ITK, HDAC11, CCR5, RBP4, CYP1B1, PDPK1, SSTR2, NR3C1
Column: 41598_2021_Article_91629.nxml--Target_7_name

Genes (13): ADRB1, DRD1, HRH1, DRD3, DRD2, BDKRB1, CHRM5, CHRM4, ADRB3, HRH2, RAF1, ADRB2, F3
Column: 41598_2021_Article_91629.nxml--Gene_symbol

Paper: PMC8206077
